Paper: PMC7002524 (part 1 of 2)
Gene lists read by software from the paper's tables and supplementary files (Rummagene). Names were converted to human gene symbols, whatever the organism studied; row order is not kept.

Column: 41467_2019_Article_13885.nxml--Region
Caption: associated with nearby SV breakpoints included many genes with important roles in cancer (Table **1**)  Selected genes positively correlated in expression with occurrence of upstream SV breakpointGeneCDK4ERBB2MDM2TERTCDK12HMGA2EGFRTBL1XR1MYCLCCND3CLTCPDCD1LG2PTPN11SMARCE1PDGFRANF1CD274PRKAR1AMYBFOXL2BCL7ASS18TFE3NKX2-1
Genes (24): BCL7A, CCND3, CD274, CDK12, CDK4, CLTC, EGFR, ERBB2, FOXL2, HMGA2, MDM2, MYB, MYCL, NF1, NKX2-1, PDCD1LG2, PDGFRA, PRKAR1A, PTPN11, SMARCE1, SS18, TBL1XR1, TERT, TFE3

Column: 41467_2019_13885_MOESM8_ESM.xlsx-correlations_meth_vs_SV_0-20kb-Unnamed_2
Caption: nearby SV breakpoints for associated patterns of DNA methylation. Taking the entire set of 825**6**  Supplementary Data 6
Genes (2252): AAMDC, AAMP, AAR2, ABCA1, ABCF2, ABCF3, ABCG4, ABHD1, ABHD11, ABHD12, ABHD2, ABR, ABTB2, ACAP3, ACBD3, ACCS, ACE, ACER3, ACHE, ACLY, ACOT4, ACP2, ACRBP, ACSL6, ACTMAP, ACTN3, ACTR3C, ACVR1B, ADAM10, ADAM15, ADAM22, ADAM9, ADAMTSL5, ADAT3, ADGRA2, ADGRB2, ADGRL2, ADHFE1, ADPRS, ADRA1D, ADRB3, ADRM1, ADSS1, AFTPH, AGO2, AGO4, AHCYL2, AHNAK, AIFM2, AIRE, AKAP1, AKAP8, AKAP8L, AKIRIN1, AKIRIN2, AKT1S1, AKTIP, ALDH16A1, ALDH5A1, ALDH7A1, ALG13, ALKBH4, ALYREF, AMZ2, ANAPC11, ANAPC5, ANG, ANGEL1, ANGEL2, ANK1, ANKLE1, ANKMY2, ANKRD11, ANKRD27, ANKRD39, ANKRD46, ANKS3, ANP32E, AP1B1, AP1S1, AP3M2, AP4M1, APIP, APPBP2, APTX, AQP11, AQP5, ARAF, ARF3, ARF4, ARFGAP1, ARFGAP3, ARFIP1, ARFRP1, ARG2, ARHGAP45, ARHGEF10, ARHGEF2, ARID1A, ARID3B, ARL14EP, ARL5A, ARL6, ARL6IP5, ARL8A, ARMC2, ARMH1, ARNT2, ARPC2, ARRDC2, ARSG, ARV1, ASAP2, ASB6, ASB8, ASH2L, ATAD1, ATAD5, ATF4, ATG13, ATG4D, ATM, ATP1B2, ATP1B3, ATP2A3, ATP5F1B, ATP5F1D, ATP5PB, ATP5PD, ATP6V1E1, ATP6V1F, ATP8B2, ATP9A, ATPSCKMT, ATRIP, AURKB, AVPI1, AVPR1B, AZIN2, B2M, B3GALT6, B3GAT3, B4GALNT1, B4GALT4, B4GALT5, BAG5, BANF1, BASP1, BAZ1B, BBC3, BBLN, BBS10, BCAS3, BCAT1, BCAT2, BCKDK, BCL11A, BCL2, BCL9L, BECN1, BHLHE40, BIN1, BIRC2, BIRC5, BIRC6, BLMH, BLOC1S1, BLTP2, BMAL1, BMAL2, BMP2, BMP8A, BMPR1B, BOLL, BORCS6, BPNT2, BRF2, BRI3BP, BRK1, BRME1, BRWD1, BSCL2, BSDC1, BYSL, C12orf60, C12orf75, C19orf12, C19orf44, C19orf53, C1QTNF1, C1QTNF5, C20orf204, C2orf42, C3orf38, C3orf62, C5orf24, C5orf34, C6orf141, C8G, C9orf72, CA7, CABP7, CACNA1G, CACNB1, CACNG1, CADM4, CALML5, CALR, CALU, CAMK2G, CAMTA2, CAND1, CAPNS1, CARM1, CARMIL1, CASKIN2, CAT, CATSPERD, CATSPERZ, CAV1, CAVIN1, CBARP, CBFA2T2, CBLL1, CBLN2, CBS, CBX1, CBX3, CBX6, CBX7, CBY1, CC2D1A, CCDC117, CCDC138, CCDC157, CCDC181, CCDC183, CCDC185, CCDC28B, CCDC47, CCDC6, CCDC78, CCDC87, CCDC88A, CCDC9, CCDC97, CCK, CCND1, CCND2, CCNG2, CCNK, CCNO, CCNT1, CCNYL1, CCP110, CCSER1, CCT2, CCT4, CCT5, CCT8, CD164L2, CD200, CD248, CD274, CD63, CD81, CDADC1, CDC16, CDC20, CDC25A, CDC37, CDC42, CDC42EP1, CDC42EP2, CDC42EP4, CDC42SE1, CDCA8, CDCP1, CDH6, CDK11A, CDK2, CDK2AP2, CDK4, CDK5, CDK5R1, CDK9, CDKL2, CDKL5, CDKN1B, CDKN2A, CDKN2B, CDKN2D, CDR2L, CEBPA, CEBPD, CELF1, CELF5, CELSR1, CENPB, CENPL, CENPM, CEP290, CEP350, CEP83, CEP89, CEP95, CEPT1, CERS1, CERS2, CES2, CETN1, CFAP184, CFAP20, CFAP276, CFAP298, CFAP300, CFAP410, CFAP418, CFAP45, CFAP57, CGAS, CGGBP1, CHCHD10, CHCHD2, CHD5, CHEK2, CHIC2, CHKA, CHMP2A, CHMP4B, CHPT1, CHRNB2, CHST7, CHTF18, CHTOP, CIAO1, CIAO2B, CIAO3, CIB1, CILK1, CILP2, CINP, CIRBP, CITED1, CIZ1, CKS1B, CLDN11, CLDN6, CLDND2, CLIC6, CLIP1, CLIP2, CLPB, CLPSL2, CLPTM1L, CLTA, CLXN, CMBL, CMTM8, CNIH2, CNIH3, CNKSR3, CNN2, CNPPD1, CNPY2, CNTD1, CNTFR, COA4, COA8, COASY, COG1, COG4, COL13A1, COL1A1, COL23A1, COL9A2, COL9A3, COMMD2, COMMD5, COMTD1, COPA, COPE, COQ8B, CORO6, COX14, COX18, COX6A1, COXFA4L2, CPD, CPTP, CR2, CRABP2, CRAMP1, CREBZF, CRIM1, CRIP1, CRIP2, CRIPT, CRTAP, CSE1L, CSNK1G2, CSNK1G3, CST6, CSTF1, CTCF, CTDNEP1, CTDSP2, CTPS1, CTSL, CTSV, CTSZ, CTTN, CTU1, CXCL5, CXCR4, CXorf58, CYB561D2, CYB5A, CYB5B, CYB5D1, CYBC1, CYP1A1, CYP4X1, CYTH2, CZIB, DAG1, DALRD3, DAP3, DAPK2, DARS2, DAZAP1, DAZAP2, DAZL, DCAF12, DCAF7, DCAF8, DCTD, DCTN5, DCTPP1, DCXR, DDIAS, DDIT3, DDX17, DDX27, DDX39A, DDX49, DDX51, DDX55, DECR1, DECR2, DEDD2, DEGS2, DEK, DENND3, DEPDC1B, DEPDC4, DERL1, DESI1, DFFA, DGAT1, DGKZ, DHPS, DHRS13, DHRS7B, DHX16, DHX37, DHX40, DIABLO, DIMT1, DISP2, DKK1, DKKL1, DLAT, DLG1, DLK2, DLL3, DLX3, DLX4, DNAAF1, DNAAF2, DNAI1, DNAJA1, DNAJB11, DNAJC14, DNAJC28, DNAJC30, DNASE1L2, DNASE2, DNM1L, DNM2, DNM3, DNMT3B, DOHH, DOK5, DOLPP1, DONSON, DPEP3, DPF1, DPF2, DPM2, DPP7, DPY19L3, DPYS, DRAM2, DRAP1, DRC5, DRD1, DRD4, DRG1, DSC2, DSN1, DSP, DTD1, DUS2, DUSP1, DUSP12, DUSP18, DUSP6, DVL1, DVL2, DXO, DYNC2I2, DYNLL2, DYNLRB1, DYRK1B, E2F7, E4F1, EAPP, EBNA1BP2, ECI1, EDC3, EEF1AKMT3, EEF1D, EFCAB14, EFCAB5, EFEMP2, EFNA1, EFNA3, EFNA4, EFNB3, EGFR, EHHADH, EID2, EID2B, EIF1AX, EIF2B1, EIF2B5, EIF2S1, EIF3D, EIF3G, EIF3J, EIF4A3, EIF4B, EIF4E2, EIF4EBP1, EIF4EBP2, EIF4EBP3, EIF5A, EIF6, ELAVL3, ELL, ELMO3, ELP5, EMC9, EME1, EME2, EMILIN3, EMSY, EMX2, ENO2, ENO3, ENOSF1, ENTPD2, ENTPD6, ENTREP3, EP300, EPB41L3, EPB41L4B, EPHA10, EPHA2, EPHX3, ERBB2, ERBB3, ERC1, ERCC8, ERF, ERP29, ERRFI1, ESF1, ESPN, ESRP1, ESRRA, ESYT1, ETFA, ETHE1, ETV4, EVA1C, EWSR1, EXO1, EXOC1, EXOC3, EXOC7, EXOSC10, EXOSC9, FAAP24, FADD, FADS1, FAM110D, FAM114A1, FAM161B, FAM167A, FAM171B, FAM174C, FAM20A, FAM216A, FAM221B, FAM234A, FAM241B, FAM53C, FAM89B, FANCG, FARSA, FASTK, FASTKD3, FBXL14, FBXL15, FBXL6, FBXL8, FBXO27, FBXO32, FBXO36, FBXO44, FBXO6, FBXW5, FBXW9, FCF1, FCGRT, FDFT1, FDX2, FDXR, FEM1A, FERMT2, FEV, FFAR1, FGD1, FGF19, FGF4, FHIP2B, FHIT, FIBP, FKBP10, FKBP11, FKBP1B, FKBPL, FKTN, FLI1, FLOT1, FLOT2, FLRT2, FLT1, FLYWCH2, FN3KRP, FNBP1, FNTA, FOSL1, FOXC1, FOXI1, FOXJ1, FOXK2, FOXO1, FOXO3, FOXP1, FOXRED1, FPGS, FRMD8, FRMPD4, FRS3, FSAF1, FTH1, FUBP1, FUZ, FXYD5, FXYD7, FZD4, GAB2, GABARAP, GABPA, GABPB2, GAK, GALK1, GALNT17, GALR2, GALT, GAMT, GANAB, GAPDH, GAPDHS, GAS2L1, GAS2L3, GATA5, GATA6, GATC, GATD3, GCAT, GCC1, GCLM, GDE1, GDNF, GDPGP1, GEMIN5, GEMIN7, GEN1, GET1, GET3, GFER, GFRA1, GGA1, GGA3, GGN, GGPS1, GINS2, GINS4, GIPC2, GIT1, GLB1, GLE1, GLG1, GLIPR1L2, GLIPR2, GLRX3, GLS2, GLUL, GLYCTK, GMIP, GMPS, GNA11, GNAI1, GNAS, GNB1, GNG3, GNPNAT1, GNPTAB, GNS, GON7, GPATCH1, GPATCH11, GPC3, GPM6A, GPN2, GPN3, GPR137B, GPR161, GPR25, GPRASP2, GPRC5B, GPS1, GPSM3, GPX1, GRK2, GRK3, GRM6, GRWD1, GSK3A, GSTM4, GSTP1, GTF2H3, GTF3C2, GTF3C6, GUCY2D, H1-10, H1-2, H1-5, H2AC6, H2BC11, H3-3A, H3C12, H4C12, H4C3, HAAO, HACE1, HACL1, HACL2, HAGHL, HAL, HCN1, HCN3, HCRT, HDAC11, HEATR6, HELZ, HEMK1, HES4, HIF3A, HIP1, HIRA, HIVEP1, HM13, HMCES, HMG20B, HMGA2, HMGCR, HNRNPA2B1, HNRNPAB, HNRNPU, HOMER3, HOOK3, HOXA4, HOXB1, HOXB4, HOXB5, HOXB7, HOXB9, HOXC10, HOXC12, HOXC4, HOXC5, HOXC8, HOXC9, HOXD12, HOXD13, HOXD8, HRAS, HRH3, HSCB, HSD11B1L, HSD11B2, HSD17B7, HSP90AB1, HSPA1A, HSPA1B, HSPA1L, HSPB1, HSPB6, HSPD1, HSPE1, HTRA1, HTRA4, HYAL3, ICAM4, ICAM5, ID1, IDUA, IFFO1, IFIT5, IFNLR1, IFRD2, IFT46, IFT80, IFT81, IFT88, IGFBP4, IGHMBP2, IKBIP, IKBKB, IL11, IL17RB, ILDR2, ILF3, ILRUN, IMPACT, IMPDH2, INCA1, INKA1, INPP5E, INSL3, INSRR, INTS5, IP6K1, IP6K2, IPO8, IQCC, IQGAP1, IQGAP3, IRF1, IRF2BP2, IRF2BPL, IRF7, IRF8, IRS4, IRX4, ISG15, ISG20L2, ISYNA1, ITCH, ITGA5, ITGA7, ITGB4, ITM2C, ITPKB, ITPKC, ITPR3, JOSD1, JUNB, JUND, JUP, KANK1, KAT6A, KAT7, KATNAL2, KCNAB2, KCNE3, KCNK17, KCNK4, KCNMA1, KCNMB4, KCNQ4, KCNS2, KCNT2, KCTD10, KCTD15, KCTD2, KDELR1, KDELR3, KDM1A, KDM1B, KDM4B, KDM5C, KEAP1, KHDC4, KHSRP, KIAA1191, KIF12, KIF13B, KIF1C, KIF9, KIFC2, KIRREL2, KISS1R, KLF10, KLF2, KLF3, KLF5, KLF6, KLHDC3, KLHDC4, KLHDC8B, KLHL24, KLHL25, KLHL35, KLHL9, KLLN, KMT2A, KMT2B, KMT2E, KNL1, KPNA3, KRCC1, KREMEN1, KRI1, KRT19, KRT7, KRT72, KRT86, KRTCAP2, KRTCAP3, KXD1, LACTB, LAMA1, LAMC1, LAMP3, LAMTOR2, LAPTM4B, LARP1B, LASP1, LBR, LCN12, LDHA, LDHAL6A, LETM1, LETM2, LETMD1, LGR5, LHCGR, LIG1, LIMCH1, LIMK2, LLGL2, LMAN2, LMBR1, LMBR1L, LMBRD1, LMF2, LMNA, LMNTD2, LMTK1, LONP1, LONP2, LOXL1, LOXL3, LPCAT1, LPGAT1, LPL, LRCH4, LRGUK, LRIG3, LRP1, LRR1, LRRC1, LRRC20, LRRC4, LRRC45, LRRC59, LRRC8E, LRRN2, LSM1, LSM14A, LSM2, LSR, LSS, LTA4H, LTAP1, LTB4R2, LTBP3, LTO1, LUC7L3, LYL1, LYNX1, MACF1, MACROH2A2, MAD2L1BP, MAFF, MAFG, MAGOH, MAML1, MAN1A1, MANF, MAP2K2, MAP2K7, MAP4, MAPK11, MAPK12, MAPK13, MAPK15, MAPK3, MAPKAPK5, MAPRE2, MARK4, MAST1, MAT2A, MAU2, MBD3, MBD6, MBOAT7, MBTD1, MBTPS1, MCL1, MCM3, MCM3AP, MCM4, MCM8, MCOLN1, MDC1, MDFI, MDK, MDM2, MDM4, MEA1, MED20, MED30, MED4, MEIS1, MESP1, MEST, METTL1, METTL18, METTL25B, METTL4, METTL6, MFHAS1, MFRP, MFSD11, MFSD2A, MGLL, MIB1, MICA, MICALL1, MICB, MICOS13, MIF4GD, MIMS1, MINDY1, MIS12, MIS18A, MIXL1, MKI67, MKNK1, MKNK2, MLLT11, MLX, MMP17, MMP21, MMP25, MNT, MOB1A, MOB3A, MOCS3, MON1B, MORC2, MORN1, MOS, MOSPD3, MOV10, MPC2, MPDU1, MPHOSPH8, MPIG6B, MRI1, MRPL10, MRPL16, MRPL20, MRPL21, MRPL24, MRPL27, MRPL28, MRPL30, MRPL34, MRPL37, MRPL38, MRPL42, MRPL43, MRPL48, MRPL49, MRPS12, MRPS18A, MRPS18B, MRPS23, MRPS24, MRPS25, MRPS26, MRPS30, MRPS33, MRPS35, MRPS7, MSC, MSH5, MSRA, MSTO1, MT1A, MT1F, MT1G, MT1X, MTA2, MTBP, MTERF3, MTFR2, MTHFD2, MTIF2, MTO1, MTRES1, MTX1, MUS81, MVB12A, MXD1, MYB, MYBPC2, MYC, MYCL, MYDGF, MYNN, MYO18A, MYO1E, MYO9B, MZF1, MZT1, NAA20, NAA25, NAB2, NABP2, NACA, NACC1, NACC2, NAE1, NAGA, NAGLU, NANP, NAPB, NARS2, NBN, NCCRP1, NCK1, NCKAP1, NCKIPSD, NCOR2, NDC80, NDEL1, NDUFA13, NDUFAF3, NDUFAF7, NDUFS7, NDUFS8, NEFH, NEGR1, NEK2, NELFB, NEO1, NES, NET1, NEU1, NEURL2, NEUROD2, NFASC, NFE2L1, NFE2L3, NFIB, NFIC, NFKBIA, NFKBIB, NFYC, NGF, NGRN, NICN1, NIPAL2, NISCH, NKD2, NKX3-2, NME1, NME1-NME2, NME6, NNAT, NOC2L, NOL11, NOL4L, NOL9, NOS1AP, NOTCH3, NPAS1, NPAS4, NPB, NPDC1, NPM1, NPR2, NPTN, NPY, NR1D1, NR2F6, NR4A3, NRBP1, NRSN2, NSD3, NSMAF, NSRP1, NSUN4, NSUN6, NT5E, NTAQ1, NTHL1, NTN3, NTN4, NTNG1, NTSR2, NUAK2, NUBP2, NUDC, NUDT16L1, NUDT8, NUMBL, NUP107, NUP133, NUP188, NUP210, NUP42, NUP62, NXPH4, OBSL1, OCEL1, OCLN, OGFR, OLFML2B, OLIG2, ONECUT2, OPA3, OPRK1, OPRL1, ORAI3, ORC6, ORMDL3, OS9, OSBPL1A, OTOP3, OTUB1, OTX1, OVOL1, OXCT1, OXR1, P2RY1, P2RY6, P4HB, P4HTM, PAAF1, PAF1, PAFAH1B3, PAG1, PAIP1, PAIP2, PAK1, PAK4, PAN2, PANK4, PAPOLG, PARD6G, PARP3, PARP4, PAWR, PCBP2, PCED1A, PCMTD2, PCNP, PCSK1N, PCYOX1, PCYT1A, PCYT2, PDCD6, PDE3B, PDE4DIP, PDGFRA, PDHB, PDHX, PDIA4, PDP1, PDS5B, PDSS2, PDXK, PEA15, PEDS1, PENK, PES1, PEX5L, PEX6, PF4, PFAS, PFKFB2, PFKL, PFN1, PGAP2, PGAP3, PGM2L1, PGRMC2, PHF13, PHKG2, PHLDA1, PHLDA3, PHLDB3, PIGH, PIGM, PIGO, PIGS, PIGV, PIP4K2C, PIP5KL1, PITPNA, PITPNB, PKIA, PKN1, PLA2G15, PLA2G7, PLAU, PLEKHA8, PLEKHB2, PLEKHG2, PLEKHG6, PLEKHO1, PLLP, PLPBP, PLS3, PM20D1, PMEL, PMF1, PMM1, PMVK, PNKD, PNMA8A, PNPLA3, PNPLA6, POC1A, PODXL, POFUT1, POFUT2, POLD3, POLG2, POLR1G, POLR2B, POLR2C, POLR2E, POLR2F, POLR3A, POLR3F, POLR3GL, POMK, POU2AF3, POU2F2, PPA1, PPAN-P2RY11, PPARA, PPDPF, PPFIA1, PPIA, PPIC, PPIL2, PPM1D, PPM1G, PPM1J, PPME1, PPOX, PPP1R12B, PPP1R13L, PPP1R15B, PRAC1, PRCC, PRDX2, PRDX4, PRELID1, PRICKLE4, PRIM1, PRKAB2, PRKACA, PRKAG1, PRKCI, PRKCSH, PRKDC, PRMT2, PRMT7, PROSER1, PRP4K, PRPF19, PRPF3, PRPF6, PRPSAP1, PRR19, PRR3, PRRC2A, PRRX2, PSAP, PSD2, PSMA1, PSMA6, PSMC5, PSMD11, PSMD12, PSMD3, PSMD7, PSMD8, PSMD9, PSMG1, PSMG2, PTCD1, PTDSS2, PTGES2, PTGES3, PTGIS, PTGR2, PTGR3, PTK2, PTK7, PTOV1, PTP4A2, PTPN1, PTPN11, PTPN23, PTPRF, PTPRN2, PTPRO, PTPRT, PTPRU, PTRH1, PTRHD1, PTS, PTTG1, PUF60, PUM1, PVR, PWP1, PXMP4, PYCR3, PYGB, PYGO2, QNG1, QPCTL, QRICH1, QSOX1, QTGAL, QTRT1, R3HDM1, RAB11B, RAB1A, RAB21, RAB29, RAB3A, RAB3IL1, RAB3IP, RAB40B, RAB40C, RAB4B, RAB5B, RAB8A, RAC1, RACGAP1, RAD23A, RAD51D, RAD52, RAD9A, RAD9B, RAI1, RANBP1, RANGAP1, RAP1B, RAP1GAP, RAPGEF3, RASGRF2, RASGRP2, RASL12, RASSF1, RASSF7, RBM14, RBM4, RCAN1, RCBTB1, RCOR1, RCOR2, RDH10, RECK, RECQL4, RECQL5, REEP6, RELA, RELT, REM1, REPS1, REPS2, RER1, RERE, RERG, RETREG3, RETSAT, RFNG, RFX1, RFX3, RFX5, RFXAP, RGL1, RGP1, RGS11, RGS9BP, RHBDD3, RHOA, RHOB, RHOBTB2, RHOC, RHOF, RHOG, RHPN2, RIC3, RIC8A, RIC8B, RIOX2, RIPK2, RIPK4, RLN1, RMI1, RNASE4, RNASEH1, RNASEH2A, RNF114, RNF122, RNF125, RNF31, RNF34, RNF40, RNF41, RNGTT, RNLS, RNPEP, RO60, ROPN1L, RP2, RPAP1, RPAP3, RPF2, RPL15, RPL18, RPL18A, RPL23, RPL23A, RPL27, RPL28, RPL29, RPL36, RPL36A, RPL37, RPL7, RPLP1, RPN2, RPRML, RPS10, RPS15, RPS15A, RPS16, RPS19BP1, RPS21, RPS26, RPS3, RPS5, RPS6, RPS6KA4, RPS6KB1, RPS8, RPS9, RPUSD4, RRAD, RRS1, RSAD1, RSF1, RSPH1, RSPH9, RSPO3, RTEL1, RTN4R, RUBCN, RUNDC3B, RUSC1, RUSC2, RUVBL2, RYR1, S100A6, S100PBP, S1PR2, S1PR5, SACK1H, SAFB, SAFB2, SALL4, SAMD10, SAMD14, SAMHD1, SAP30BP, SARS2, SAT1, SAT2, SAXO6, SBNO2, SCAMP2, SCAMP4, SCAP, SCNN1G, SCO1, SCRIB, SCRN2, SCYL2, SDC2, SDC4, SDF4, SDHAF2, SDHC, SEC11A, SEC14L4, SEC16A, SECTM1, SELENOW, SEMA6C, SENP6, SERHL2, SERTAD1, SERTAD3, SESN2, SETD1B, SETDB1, SETDB2, SF3A1, SF3A2, SF3B6, SFPQ, SFRP4, SFSWAP, SFXN2, SFXN5, SGSM3, SH2B3, SH3BGR, SH3BGRL3, SH3BP1, SH3GLB1, SH3KBP1, SH3RF2, SHARPIN, SHBG, SHC1, SHCBP1, SHISA5, SHLD2, SHMT2, SHOX2, SIAH1, SIGMAR1, SIRT2, SIRT6, SIRT7, SIX5, SKA2, SLBP, SLC11A2, SLC12A4, SLC12A5, SLC15A3, SLC16A1, SLC16A11, SLC16A13, SLC16A3, SLC16A5, SLC16A6, SLC16A8, SLC17A7, SLC18B1, SLC19A2, SLC22A17, SLC25A11, SLC25A19, SLC25A3, SLC25A32, SLC25A39, SLC27A2, SLC27A3, SLC27A4, SLC2A14, SLC2A4RG, SLC2A8, SLC30A1, SLC30A2, SLC30A5, SLC33A1, SLC34A2, SLC35A1, SLC35A2, SLC35A4, SLC35C1, SLC35D4, SLC35E1, SLC35E2B, SLC35E4, SLC35F5, SLC35G1, SLC35H1, SLC38A12, SLC38A7, SLC39A3, SLC43A1, SLC44A2, SLC44A3, SLC47A1, SLC48A1, SLC4A1AP, SLC50A1, SLC52A2, SLC5A5, SLC5A8, SLC60A1, SLC66A2, SLC67A1, SLC6A15, SLC6A4, SLC7A10, SLC9A3, SLC9A8, SLFN11, SLX9, SMARCA4, SMC2, SMDT1, SMG8, SMIM29, SMIM7, SMTN, SMYD5, SNAPC1, SNAPC3, SNAPIN, SND1, SNPH, SNRPA, SNRPA1, SNRPB, SNRPC, SNRPD2, SNTA1, SNX1, SNX17, SNX22, SNX27, SNX29, SNX5, SOCS2, SON, SORD, SOX17, SOX30, SOX9, SP3, SPAG1, SPAG5, SPAG7, SPAST, SPATA17, SPATA20, SPATA33, SPDYA, SPG7, SPHK2, SPHKAP, SPI1, SPINT2, SPO11, SPSB2, SPSB3, SQLE, SRD5A1, SRF, SRM, SRP68, SRP9, SRPRA, SRPRB, SRRD, SRSF3, SS18L1, SSBP3, SSBP4, SSH3, SSPN, SSR1, SSR2, SSR3, SST, SSTR2, SSU72, ST13, ST3GAL2, ST3GAL3, ST6GALNAC6, STAC2, STARD3, STAT2, STAU1, STEAP1, STIM1, STK11, STK3, STK40, STMN3, STOML1, STRADB, STRN4, STUB1, STX10, STX11, STX16, STX18, STX3, STX5, STXBP2, SUB1, SUFU, SUGP1, SUMF1, SUPT5H, SUPT6H, SUSD3, SYF2, SYNGR1, SYNGR2, SYS1, SYT12, SYT2, TACC1, TACC3, TACSTD2, TAF1, TAF5, TAFA3, TAMALIN, TARBP1, TARDBP, TATDN1, TATDN3, TBC1D10B, TBCB, TBCCD1, TBCD, TBK1, TBX1, TBX2, TBX4, TCEA2, TCEAL3, TCF12, TCF7L1, TCP11L1, TCTA, TCTN2, TDP2, TEAD2, TECR, TEDC1, TEDC2, TEF, TERF2, TERT, TEX261, TFAP2E, TFAP4, TFE3, TFG, TGIF2, THAP12, THAP2, THAP7, THEM6, THOC5, THRA, TIA1, TIGD3, TIMELESS, TIMM13, TIMM17A, TIMM17B, TIMM29, TIMM44, TIMP2, TINCR, TIRAP, TK1, TKTL2, TLCD3B, TLCD5, TLN1, TM2D2, TM9SF1, TMA7, TMBIM6, TMCO4, TMED4, TMED5, TMED7, TMED7-TICAM2, TMEM107, TMEM129, TMEM132D, TMEM145, TMEM150A, TMEM151A, TMEM160, TMEM161A, TMEM165, TMEM167A, TMEM168, TMEM176A, TMEM179B, TMEM184B, TMEM204, TMEM215, TMEM217, TMEM229B, TMEM52, TMEM53, TMEM59L, TMEM63A, TMEM74, TMEM86A, TMEM88, TMEM94, TMEM97, TMF1, TMOD3, TMPPE, TMSB10, TMTC3, TMUB1, TNFRSF11B, TNFRSF12A, TNFRSF18, TNFRSF4, TNS2, TOMM20, TOMM22, TOMM34, TONSL, TOP3B, TOR1AIP2, TOR1B, TOR4A, TOX4, TPCN2, TPD52L2, TPGS2, TPM4, TPST1, TRA2A, TRA2B, TRAF2, TRAF7, TRAFD1, TRAPPC10, TRAPPC3, TRAPPC6A, TRAPPC6B, TRHDE, TRIB2, TRIM13, TRIM17, TRIM24, TRIM25, TRIM45, TRIM46, TRIM58, TRIM59, TRIM62, TRIM8, TRIO, TRIP12, TRIP13, TRMT1, TRMT1L, TRMT2A, TRPC1, TRPC6, TRPV4, TRUB2, TSEN2, TSEN34, TSGA10, TSKU, TSN, TSPAN13, TSPAN4, TSPAN9, TSPYL2, TSSK6, TSTD1, TTC38, TTF1, TTF2, TTYH2, TUBA8, TUBG1, TUFT1, TUSC2, TUT4, TWF1, TYK2, TYRO3, U2AF2, UAP1L1, UBA52, UBALD2, UBAP2L, UBC, UBE2D2, UBE2E3, UBE2J2, UBE2M, UBE2N, UBE2Q1, UBE2S, UBE2T, UBFD1, UBXN1, UCHL3, UCKL1, UCP2, UFD1, UGGT1, UHRF2, UNC119, UNC5B, UNKL, UPF1, UQCC3, UQCR11, UQCRC1, UQCRFS1, URI1, UROD, USF2, USH1G, USP11, USP13, USP14, USP18, USP20, USP21, USP32, USP37, USP48, USP6NL, USP8, UTP18, UTP23, UTS2R, VAMP1, VAMP2, VAPA, VASH2, VAT1, VCF1, VCPIP1, VDAC1, VDAC3, VDR, VEGFA, VEGFB, VEZF1, VLDLR, VOPP1, VPS13B, VPS13C, VPS33A, VPS36, VPS37A, VPS54, VPS9D1, VRK3, VWC2, WARS2, WASF2, WBP11, WBP2, WDFY3, WDR18, WDR6, WDR83, WDR83OS, WDR93, WDTC1, WHR1, WIF1, WNK4, WNT1, WNT3A, WNT7A, WNT7B, WRAP53, WRAP73, XPNPEP3, XPO1, XRCC3, XRN1, XYLT2, YAP1, YARS1, YBX2, YEATS4, YIPF2, YIPF6, YPEL1, YPEL5, YRDC, YWHAE, YWHAH, YY1, YY1AP1, ZBTB22, ZBTB33, ZBTB45, ZBTB48, ZBTB5, ZBTB7A, ZC2HC1A, ZC3H10, ZC3H15, ZC3H7B, ZC3HAV1L, ZCCHC17, ZDHHC14, ZDHHC21, ZDHHC24, ZDHHC5, ZDHHC7, ZDHHC8, ZFAND2B, ZFAND5, ZFC3H1, ZFP36L1, ZFP36L2, ZFP42, ZFP69B, ZFP82, ZFPL1, ZFYVE9, ZGPAT, ZIC2, ZKSCAN5, ZMAT5, ZMPSTE24, ZMYND11, ZNF112, ZNF114, ZNF132, ZNF14, ZNF143, ZNF146, ZNF148, ZNF154, ZNF177, ZNF180, ZNF219, ZNF250, ZNF256, ZNF263, ZNF277, ZNF296, ZNF333, ZNF345, ZNF384, ZNF428, ZNF44, ZNF441, ZNF490, ZNF491, ZNF496, ZNF497, ZNF503, ZNF507, ZNF517, ZNF540, ZNF551, ZNF552, ZNF555, ZNF559, ZNF560, ZNF561, ZNF562, ZNF563, ZNF565, ZNF566, ZNF571, ZNF575, ZNF584, ZNF587, ZNF615, ZNF622, ZNF641, ZNF652, ZNF653, ZNF687, ZNF688, ZNF740, ZNF747, ZNF764, ZNF768, ZNF790, ZNF791, ZNRD2, ZNRF2, ZRANB3, ZWINT

Column: 41467_2019_13885_MOESM9_ESM.xlsx-gene_features_info-Unnamed_0; 41467_2019_13885_MOESM9_ESM.xlsx-Linear_model_results-Unnamed_0
Caption: and lm function was used, with source code available as part of Supplementary Data **7**  Supplementary Data 7
Genes (287): AADACL3, ABCA4, ADAM30, AGAP2, AKAP8, AKT1S1, ANAPC5, ANKRD17, ANKRD33, ANKRD40CL, ARL5C, ATP23, ATXN7L3B, B4GALNT1, BAP1, BHLHA9, C1orf210, C2, C20orf173, C22orf42, C5orf34, C7orf33, CCDC188, CCDC62, CCER1, CCT4, CD274, CDKN2B, CDRT15L2, CELA1, CEP290, CER1, CETN1, CLDN6, CNOT2, COMMD7, CPA4, CPM, CRIPT, CSN1S1, CTAGE1, CTDSP2, CYP1A2, CYP27B1, DAND5, DAZAP2, DCTN2, DDX51, DEDD, DEFB132, DEMA1, DEPDC4, DHRS12, DIP2B, DISP3, DLG1, DLL3, DNAJB7, DPM2, DRAM1, DRD4, DTX3, DYNLT4, DYRK2, EFCAB8, EIF2B5, EIF2S2, EIF4EBP1, ENDOD1, ERBB2, EXOC3, EXOSC9, FAAP24, FAM227A, FBXL18, FBXL20, FBXO47, FGF4, FGGY, FRS2, GBA1, GDPD1, GET3, GLI1, GNAT1, GORAB, GPBAR1, GPN3, GPR19, GSDMB, GSX2, HMGA2, HNRNPAB, HSD3B2, IFNA4, IFNA7, IFNL1, IGF2BP3, IKZF4, IL22, IL26, IRS4, IRX4, KANSL2, KCNMB4, KERA, KICS2, KIF5A, KIRREL2, KISS1R, KMT2B, KMT5A, KPRP, KRT36, KRT39, KRT6C, KRT78, KRT83, KRTAP2-4, KRTAP22-2, KRTAP4-6, KRTAP9-1, KRTAP9-2, KRTAP9-4, LANCL2, LCE6A, LEMD3, LGALS4, LIPT2, LRRC10, LRRC3C, LTA4H, LTBP3, LTO1, LY6H, MADD, MARCHF9, MBD6, MDM2, MEA1, MED24, METTL1, METTL13, MLX, MMP10, MMP8, MPV17L2, MRGPRD, MRPL21, MTNR1B, N4BP1, NAT1, NEFH, NEUROD2, NEUROD4, NKPD1, NLRP13, NNAT, NOS1AP, NPIPB7, NPY, NT5E, NXNL1, ODAPH, OR10A7, OR10P1, OR10V1, OR1F1, OR2B6, OR4D1, OR4D2, OR5D18, OR6B2, OR6C1, OR6C3, OR6C65, OR6C68, OR6C76, OR6K2, OR6K3, OR7C2, OR7D4, OR7G1, OR7G2, OR7G3, OR9A4, OS9, PATE4, PBOV1, PDCD1LG2, PDGFRA, PDSS2, PGAP3, PHKG1, PIP5KL1, PNMT, POLR2E, PPFIA1, PPP1R15B, PPP1R1B, PPP1R27, PPP4C, PRB4, PRDX4, PRKAG3, PSMA6, PSMD3, PTGES3, PTGES3L, PTGES3L-AARSD1, PURB, QRSL1, QTGAL, RGS21, RNASE13, RP2, RPL19, RSPH9, RTKN2, RTL4, RTP2, RYR1, SAMD7, SCYL2, SEC14L3, SECISBP2L, SELENOV, SETDB2, SH2D1B, SHANK2, SLC16A6, SLC30A5, SLC35E1, SLC35E3, SLC7A14, SMCO3, SMIM19, SOWAHD, SPDYC, SPO11, SRL, STARD3, SYT2, TAF8, TBC1D15, TBC1D21, TCHHL1, TERT, TEX46, TFE3, TGFBR3L, THAP2, THSD7B, TINCR, TMCO2, TPCN2, TPH2, TRAPPC3, TSFM, TSPAN19, TSPO2, UBE2M, UCMA, UPK1A, URI1, USP32, VPS13C, WBP11, WDR46, WIPF2, WNT1, WNT10B, WNT3A, YAP1, YEATS4, YIPF2, YIPF7, YWHAE, YY1, ZC3H11D, ZFC3H1, ZIC2, ZNF497, ZNF575, ZNF599, ZNF688, ZSCAN4

Column: 41467_2019_13885_MOESM9_ESM.xlsx-gene_features_info-Symbol; 41467_2019_13885_MOESM9_ESM.xlsx-Linear_model_results-Unnamed_3
Caption: and lm function was used, with source code available as part of Supplementary Data **7**  Supplementary Data 7
Genes (285): AADACL3, ABCA4, ADAM30, AGAP2, AKAP8, AKT1S1, ANAPC5, ANKRD17, ANKRD33, ANKRD40CL, ARL5C, ATP23, ATXN7L3B, B4GALNT1, BAP1, BHLHA9, C1orf210, C20orf173, C22orf42, C5orf34, C7orf33, CCDC62, CCER1, CCT4, CD274, CDKN2B, CDRT15L2, CELA1, CEP290, CER1, CETN1, CLDN6, CNOT2, COMMD7, CPA4, CPM, CRIPT, CSN1S1, CTAGE1, CTDSP2, CYP1A2, CYP27B1, DAND5, DAZAP2, DCTN2, DDX51, DEDD, DEFB132, DEMA1, DEPDC4, DHRS12, DIP2B, DISP3, DLG1, DLL3, DNAJB7, DPM2, DRAM1, DRD4, DTX3, DYNLT4, DYRK2, EIF2B5, EIF2S2, EIF4EBP1, ENDOD1, ERBB2, EXOC3, EXOSC9, FAAP24, FAM227A, FBXL18, FBXL20, FBXO47, FGF4, FGGY, FRS2, GBA1, GDPD1, GET3, GLI1, GNAT1, GORAB, GPBAR1, GPN3, GPR19, GSDMB, GSX2, HMGA2, HNRNPAB, HSD3B2, IFNA4, IFNA7, IFNL1, IGF2BP3, IKZF4, IL22, IL26, IRS4, IRX4, KANSL2, KCNMB4, KERA, KICS2, KIF5A, KIRREL2, KISS1R, KMT2B, KMT5A, KPRP, KRT36, KRT39, KRT6C, KRT78, KRT83, KRTAP2-4, KRTAP22-2, KRTAP4-6, KRTAP9-1, KRTAP9-2, KRTAP9-4, LANCL2, LCE6A, LEMD3, LGALS4, LIPT2, LRRC10, LRRC3C, LTA4H, LTBP3, LTO1, LY6H, MADD, MBD6, MDM2, MEA1, MED24, METTL1, METTL13, MLX, MMP10, MMP8, MPV17L2, MRGPRD, MRPL21, MTNR1B, N4BP1, NAT1, NEFH, NEUROD2, NEUROD4, NKPD1, NLRP13, NNAT, NOS1AP, NPIPB9, NPY, NT5E, NXNL1, ODAPH, OR10A7, OR10P1, OR10V1, OR1F1, OR2B6, OR4D1, OR4D2, OR5D18, OR5L1, OR6B2, OR6C1, OR6C3, OR6C65, OR6C68, OR6C76, OR6K2, OR6K3, OR7C2, OR7D4, OR7G1, OR7G2, OR7G3, OR9A4, OS9, PATE4, PBOV1, PDCD1LG2, PDGFRA, PDSS2, PGAP3, PHKG1, PIP5KL1, PNMT, POLR2E, PPFIA1, PPP1R15B, PPP1R1B, PPP1R27, PPP4C, PRB4, PRDX4, PRKAG3, PSMA6, PSMD3, PTGES3, PTGES3L, PTGES3L-AARSD1, PURB, QRSL1, QTGAL, RGS21, RNASE13, RNASEH1, RP2, RPL19, RSPH9, RTKN2, RTL4, RTP2, RYR1, SAMD7, SCYL2, SEC14L3, SECISBP2L, SELENOV, SETDB2, SH2D1B, SHANK2, SLC16A6, SLC30A5, SLC35E1, SLC35E3, SLC7A14, SMCO3, SMIM19, SOWAHD, SPDYC, SPO11, SRL, STARD3, SYT2, TAF8, TBC1D15, TBC1D21, TCHHL1, TERT, TEX46, TFE3, TGFBR3L, THAP2, THSD7B, TINCR, TMCO2, TPCN2, TPH2, TRAPPC3, TSFM, TSPAN19, TSPO2, UBE2M, UCMA, UPK1A, URI1, USP32, VPS13C, WBP11, WDR46, WIPF2, WNT1, WNT10B, WNT3A, YAP1, YEATS4, YIPF2, YIPF7, YWHAE, YY1, ZC3H11D, ZFC3H1, ZIC2, ZNF497, ZNF575, ZNF599, ZNF688, ZSCAN4

Column: 41467_2019_13885_MOESM4_ESM.xlsx-TERMS_W_GENES_up_0-100kb_upstr-Symbol
Caption: a Numbers of SV breakpoints identified as occurring within a gene body, 0–**2**  Supplementary Data 2
Genes (640): AAMDC, ABCA4, ACER3, ACSBG2, ACSM4, ACTN4, ADAM30, ADIPOQ, ADPRS, AFM, AGAP2, AKAP8, AKR1C3, AKT1S1, ALDH18A1, ALX1, ANAPC5, ANKRD17, ANKRD27, ANKRD33, APLP1, APPL2, ARGLU1, ARHGEF25, ARL16, ARL2BP, ARL5C, ARSG, ASB4, ASIC2, ASTL, ATP23, ATPAF2, AVIL, AZU1, B4GALNT1, BAMBI, BBIP1, BCL2L14, BCL7A, BHLHA9, BOLL, BPTF, BTG4, C11orf24, C17orf75, C19orf25, C1orf198, C1orf210, CA10, CACNG1, CALR3, CAND1, CAPN11, CBR3, CCDC39, CCDC59, CCDC62, CCL1, CCL8, CCND3, CCR8, CCT2, CD274, CDC25A, CDK12, CDK4, CELA1, CEP290, CETN1, CFHR1, CFHR2, CGGBP1, CHD7, CIAPIN1, CLDN6, CLEC4G, CLTC, CNOT2, COG1, COG3, COIL, COMMD1, COMMD7, COX5B, CPA4, CPA5, CPM, CRACR2A, CRK, CRYBA1, CSN1S1, CSNK1A1L, CTAGE1, CTDSP2, CTSA, CUL7, CWF19L2, CXCL17, CXorf66, CYP1A2, CYP27B1, DAND5, DAZAP2, DCTN2, DDX51, DEDD, DEFB123, DEFB124, DEMA1, DEPDC4, DHX38, DHX8, DIP2B, DISP3, DLG1, DLGAP2, DLL3, DMRTB1, DMRTC2, DNAJB7, DNAJC16, DNPH1, DOK6, DOK7, DPM2, DRAM1, DRD3, DRD4, DTX3, DYNLT4, DYRK2, E2F7, EDDM3B, EEF1AKMT3, EFCAB3, EGFR, EID2B, EIF2B1, EIF2B5, EIF2S1, EIF2S2, EIF4EBP1, ELF5, ELFN2, ELP1, EMILIN3, EML1, ENDOD1, ENDOU, ENSA, EPHA6, ERBB2, ERC2, ERVV-2, ESCO2, EXOC3, EXOSC9, F7, FAAP24, FAM124B, FAM53A, FBXL20, FGF4, FGFBP2, FGGY, FMO2, FOXL2, FOXR2, FRS2, FRS3, GBA1, GCLM, GCSAM, GDPD1, GET3, GGN, GJD3, GLI1, GLT6D1, GNAT1, GORAB, GP9, GPBAR1, GPC5, GPN3, GPR19, GPR32, GPR88, GRB7, GRHPR, GRM8, GSDMB, HAP1, HCRT, HCRTR1, HLX, HMGA2, HNRNPA1, HORMAD2, HOXB8, HOXC5, HOXD4, HRH3, HSCB, HSD3B2, IFNA4, IFNA7, IFNL1, IFNL3, IGF2, IGF2BP3, IGSF5, IKZF4, IL22, IL26, IL31, IMMT, INPP5K, IRS4, IRX4, KANSL2, KCNK17, KCNK7, KCNMB4, KCTD21, KDM3B, KDM4C, KERA, KIF2B, KIF5A, KIRREL2, KISS1R, KMT2B, KMT5A, KPRP, KRT16, KRT34, KRT36, KRT6B, KRT6C, KRT73, KRT78, KRT83, KRT9, KRTAP12-1, KRTAP12-2, KRTAP12-4, KRTAP19-6, KRTAP2-4, KRTAP22-2, KRTAP4-11, KRTAP4-12, KRTAP4-6, KRTAP9-1, KRTAP9-2, KRTAP9-4, KXD1, LAMP5, LANCL2, LAX1, LCE2B, LCE6A, LEMD3, LGALS14, LGALS4, LGALS8, LIPC, LIPT2, LMAN2, LRIT3, LRP3, LRRC10, LRRC3C, LSG1, LTA4H, LTBP3, LTO1, LY6G5C, LY6H, LYG2, MADD, MAGEB5, MBD6, MCF2L2, MDM2, MEA1, MED15, MED24, METTL1, METTL13, METTL25, MGAT2, MIEN1, MIOS, MLX, MMP10, MMP20, MMP8, MPHOSPH9, MRAS, MRFAP1L1, MRGPRD, MRPL2, MRPL21, MRPS10, MSH4, MTMR2, MTNR1B, MYB, MYBPC1, MYCL, MYO1C, MYOC, N4BP1, NABP2, NAPEPLD, NAT1, NAV3, NCR2, NCSTN, NDUFA9, NEFH, NEUROD2, NEUROD4, NF1, NFKBIZ, NKPD1, NKX2-1, NKX2-5, NLRP13, NMNAT2, NMRK1, NNAT, NOS1AP, NOX3, NPY, NRROS, NT5C1B, NT5E, NUDT7, NUP107, NXNL1, ODAPH, OGFOD2, OPN5, OR10A7, OR10J1, OR10P1, OR10V1, OR1F1, OR1M1, OR2A12, OR2A14, OR2A2, OR2B6, OR2C3, OR2V1, OR2Y1, OR2Z1, OR3A3, OR4A16, OR4B1, OR4C3, OR4C6, OR4D1, OR4D2, OR4K1, OR4K5, OR51B5, OR52A1, OR52D1, OR52E6, OR5AP2, OR5AR1, OR5AU1, OR5D18, OR5J2, OR5L1, OR5M1, OR6C1, OR6C2, OR6C3, OR6C65, OR6C68, OR6C70, OR6C74, OR6C75, OR6C76, OR6K2, OR6K3, OR7C2, OR7D4, OR7G1, OR7G2, OR7G3, OR8S1, OR9A2, OR9A4, OR9G4, ORMDL3, OS9, OSBPL2, OSR2, OVCH2, OXT, PAPOLB, PASD1, PBOV1, PCSK4, PDCD1LG2, PDGFRA, PDSS2, PET117, PGAP3, PHKG1, PHOSPHO1, PI4KA, PINLYP, PIP5KL1, PJA1, PLGRKT, PLIN3, PNMT, POLR2E, POMT2, POP4, POU3F1, PPFIA1, PPP1R15B, PPP1R1B, PPP1R27, PPP6R3, PRB4, PRDM9, PRDX4, PRKAG3, PRKAR1A, PROX2, PSMA1, PSMA6, PSMD3, PSMD9, PSPH, PTGES3, PTPN11, PTPRR, PURB, PYDC1, QRSL1, QTGAL, RAB21, RAB38, RAB5B, RAB9B, RADIL, RFPL4B, RFXANK, RGS21, RIC1, RILPL1, RNASE13, RNASEH1, RNF133, RP2, RPAP3, RPL19, RPS6KB2, RRH, RSL1D1, RSPH9, RTKN2, RTN4RL2, RTP2, RXYLT1, RYR1, SAXO6, SCAF11, SCPEP1, SCYL2, SCYL3, SEC14L3, SEC23IP, SEC61G, SECISBP2L, SELENOV, SEMA3E, SETDB2, SH2D1B, SHANK2, SLC11A2, SLC16A6, SLC25A34, SLC26A2, SLC2A13, SLC2A3, SLC35E1, SLC35E3, SLC35F5, SLC5A8, SLC6A3, SLC7A14, SLC7A9, SLC9A8, SMARCE1, SMCO3, SMG6, SMIM13, SMIM19, SNRNP35, SNRPF, SNRPG, SPATA32, SPDYC, SPIN2A, SPINK2, SPMIP7, SPO11, SPRED3, SPTSSA, SRL, SRSF9, SS18, SSB, STAB2, STARD3, STAT2, STATH, STK4, STRN4, SULT4A1, SYT2, TAAR2, TAAR5, TAAR6, TAAR8, TAAR9, TAF8, TAFA1, TAS2R16, TBC1D15, TBC1D17, TBC1D21, TBCK, TBL1XR1, TBPL2, TCAP, TCHH, TCHHL1, TDRD12, TEKT1, TEN1, TERT, TEX10, TEX35, TGFBR3L, THAP2, THRA, THSD7B, TIGD3, TMCC2, TMCO2, TMEFF1, TMEM135, TMEM17, TMEM190, TMEM196, TMEM247, TMEM258, TMEM267, TMEM63B, TMPPE, TMSB15A, TNPO3, TPCN2, TPH1, TPH2, TRAPPC3, TRIM37, TSFM, TSKS, TSPAN16, TSPAN19, TSPAN31, TSPO2, TUBB2A, TUFM, TXNDC11, UBE2K, UBE2M, UBE2QL1, UBR2, UBR7, UCMA, UCN3, UNG, UPK1A, URI1, USP32, UTP18, UTP20, VGLL2, VOPP1, VPS13C, VPS25, VSX1, WBP11, WDR46, WFDC9, WIPF2, WNT1, WNT10B, WNT3A, WRAP73, YAP1, YEATS4, YIPF2, YIPF7, YY1, ZBTB42, ZBTB45, ZC3H11A, ZFC3H1, ZIC2, ZIM2, ZMYM4, ZNF20, ZNF408, ZNF497, ZNF550, ZNF575, ZNF599, ZNF615, ZNF625, ZNF676, ZNF688, ZNF713, ZNF747, ZNF878, ZSCAN4
